Paper: PMC4926402
Gene lists read by software from the paper's tables and supplementary files (Rummagene). Names were converted to human gene symbols, whatever the organism studied; row order is not kept.

Column: ijms-17-00868.nxml--MMP_Subgroup
Caption: and persistent genetic impairment, up-regulation of activator protein (AP)-1 activity, and increased MMP expression (**Table 2**)  Role of UV-A and UV-B in photoaging induced by MMPsCollagenasesMMP-1MMP-8MMP-13GelatinasesMMP-2MMP-9StromelysinsMMP-3MMP-10MatrilysinsMMP-7MMP-26MT-MMPsMMP-14MMP-15,16Other typesMMP-12
Genes (12): MMP10, MMP13, MMP15, MMP16, MMP17, MMP20, MMP23B, MMP24, MMP26, MMP28, MMP8, MMP9

Column: ijms-17-00868.nxml--MMPs
Genes (10): MMP10, MMP12, MMP13, MMP14, MMP2, MMP26, MMP3, MMP7, MMP8, MMP9
